Paper: PMC12104368
Source: Rummagene, which extracts columns of genes from supplementary tables. Genes are given as human symbols even where the study used another organism, and not in the table's order.

Column: 41598_2025_Article_2060.nxml-Table_2-Gene
Genes (12): C1QA, CCL8, CXCL10, CXCL8, IL1A, IL1B, IL1RN, IL32, RPL30, SECTM1, TNF, VDR

Column: 41598_2025_2060_MOESM1_ESM.csv--gene
Genes (15): ABCA6, ALDH3A1, CAVIN2, CHST1, FCER1A, GPR65, MAFB, MPEG1, S100A10, S100A4, SEMA6C, SERPINB10, SPESP1, SUOX, TNFAIP6

Column: 41598_2025_2060_MOESM2_ESM.csv--gene
Genes (913): AARS1, ABCA3, ABCA6, ABCD3, ABCG2, ABHD11, ABHD18, ABHD3, ABI3, ABL2, ACER3, ACOD1, ACOT8, ACP1, ACP2, ACSS1, ACTA2, ACTR3B, ACVRL1, ADA, ADAM22, ADAMTSL4, ADD2, ADGRG5, ADGRG6, ADK, AGPAT4, AIM2, AIMP1, AKAP10, AKR1A1, AKTIP, ALAD, ALDH18A1, ALKBH8, ALOX5, ALS2, ANGEL1, ANKRA2, ANKRD22, ANKRD50, ANKZF1, ANO8, ANXA3, AOC3, AP1B1, AP1S1, AP2S1, APC, APOBEC3H, APOL6, AQP9, ARHGAP21, ARHGAP31, ARHGAP6, ARHGEF11, ARHGEF12, ARHGEF9, ARL5B, ARL6IP5, ARMC10, ARMC7, ARPIN, ASCC3, ASL, ASPSCR1, ATG3, ATOX1, ATP10A, ATP5MC1, ATP5MC2, ATP6V0A1, ATP6V1A, ATP6V1C1, AVPR2, B3GNT3, BATF2, BCL2A1, BCO2, BCR, BEND2, BHLHE40, BIN2, BIRC3, BLMH, BLNK, BLOC1S6, BMP1, BOLA1, BRF1, BSG, BST2, C1QA, C1QB, C5AR2, CADPS2, CALCRL, CALML5, CALR, CAMK1D, CAPN2, CBX8, CCDC170, CCDC174, CCDC183, CCDC40, CCDC50, CCDC8, CCDC85B, CCDC88A, CCL15, CCL2, CCL8, CCNDBP1, CCNY, CCR2, CCT2, CCT3, CD14, CD180, CD1C, CD22, CD244, CD274, CD2AP, CD300E, CD36, CD38, CD68, CD74, CD83, CD8A, CD8B, CDC42SE1, CDCA4, CDCA7L, CEBPA, CEBPZ, CENPB, CERK, CFAP119, CFAP210, CGA, CHD9, CHKA, CHN2, CHPT1, CIAO2A, CIITA, CITED4, CLCN6, CLUH, CMBL, CMC1, CNKSR3, CNN3, CNOT2, CNP, CNPY2, COA1, COBLL1, COG2, COL15A1, COMMD10, COPS9, COQ2, COX10, COX5A, CPVL, CRB2, CRLF2, CRTAP, CRTC3, CSNK1D, CTIF, CTNNAL1, CTNND1, CTSA, CTSB, CTSC, CTSH, CTSZ, CTTNBP2NL, CUTA, CX3CR1, CXCL10, CXCL17, CXCL9, CYBB, CYCS, CYFIP1, CYP2U1, CYSLTR2, DAB2IP, DAP, DAPK1, DBI, DCAF13, DCPS, DCSTAMP, DCTPP1, DDHD1, DDI2, DDX1, DDX11, DECR1, DENND1A, DENND1B, DENND2D, DEXI, DGKE, DGKZ, DHRS4, DHX30, DICER1, DLAT, DLG4, DLL1, DLST, DNAI2, DNAJA3, DNAJC11, DNAJC21, DNAL4, DNASE2, DNMT3L, DOCK4, DOK2, DOLPP1, DPYSL2, DST, DTX3, DTX4, DUSP22, DUSP3, DUSP4, DUSP5, DUT, DYNC1I2, DZIP1, ECI2, EEF2K, EEIG2, EFNB1, EFTUD2, EGR3, EHD4, EI24, EIF2A, EIF3B, EIF3M, ELK3, ELOVL5, EMCN, EMILIN2, EMP1, EMP3, ENG, ENOPH1, EPB41L2, EPOP, EPSTI1, ERAL1, ERCC1, ERP29, ERRFI1, ETFA, ETNPPL, ETV7, EXOC6B, EXT1, FABP5, FAM13A, FAM149A, FAM20C, FAM217B, FANCC, FARSB, FASN, FBXO39, FCGRT, FDPS, FGD2, FGF23, FH, FKBPL, FNDC3A, FOSL1, FPGS, FRMD4B, FST, FUOM, GALK2, GALNT12, GALNT7, GAMT, GBP5, GDA, GFI1, GFM1, GIPC2, GLA, GLCE, GLO1, GLUD1, GLUL, GLYCTK, GM2A, GMPR, GMPS, GNAI1, GNG7, GPAM, GPATCH2, GPHN, GPIHBP1, GPN1, GPR31, GPR35, GRIN2C, GRWD1, GTF2I, GUCY1A1, GUCY1B1, GYG1, HACE1, HADH, HAUS4, HBEGF, HCCS, HCLS1, HDAC4, HECTD3, HINT1, HIPK2, HLTF, HMGA1, HMGCS1, HNMT, HNRNPR, HOMER1, HPN, HPS6, HSD3B7, HSDL1, HSDL2, HSPH1, HTATIP2, HYOU1, ICA1, IFFO2, IFI27, IFI30, IFRD2, IGSF3, IL10RA, IL15, IL15RA, IL16, IL18, IL1A, IL1R1, IL1RN, IL20RA, IL22RA2, IL32, IL7, ILF3, INF2, INSIG1, INTS14, INVS, IPO5, IPO7, IQGAP2, IQSEC2, IRF2BPL, IRF8, ITGA6, ITGB5, JAG1, KARS1, KATNA1, KCNE3, KCNJ10, KCNK13, KCNK6, KCNK9, KCNQ1, KDM1A, KIF13A, KIF22, KLF15, KLHL21, KLHL42, KLHL6, KLHL8, LAIR1, LAMP3, LANCL1, LANCL2, LAP3, LARP4, LBH, LCMT2, LCP2, LDHB, LDLR, LGALS1, LGALS3BP, LGMN, LHFPL2, LIAS, LIMD1, LIMK1, LIN7A, LIPE, LIPM, LLGL2, LMAN1, LMNA, LMTK1, LRIF1, LRP1, LRP3, LRP6, LRP8, LRPPRC, LRRC75B, LSM4, LSM6, LST1, LY86, LYPLA1, LYSMD2, M6PR, MAFB, MAFF, MAK16, MAMDC4, MAP1A, MAP3K5, MAP4K1, MARK2, MARVELD1, MCCC2, MCF2L, MCRIP2, MCUR1, MDFIC, ME1, MEAK7, MECR, MEF2C, MEFV, MEGF6, MET, METTL16, MFSD1, MICALL2, MIDN, MLEC, MLKL, MNDA, MOCS1, MORC2, MORC4, MPEG1, MPZL3, MR1, MRC1, MRPL16, MRPL39, MRPS24, MS4A7, MSR1, MT-CO1, MT-ND4, MT-ND4L, MT-ND5, MT-ND6, MTA3, MTHFD1, MTHFD1L, MTSS1, MYO7A, MYO9B, MYOF, NAA15, NAA25, NACC1, NACC2, NAGLU, NAP1L1, NAPG, NAPSA, NAV1, NBAS, NCAPD2, NCR3, NDE1, NDST1, NDUFA10, NDUFA9, NDUFB5, NEDD1, NEDD4L, NEK6, NET1, NF1, NFIA, NHP2, NIBAN2, NMUR1, NNT, NOC2L, NOD1, NOLC1, NOM1, NPM1, NPR2, NQO1, NR1H3, NR4A1, NR4A3, NRIP1, NRN1, NRP1, NRP2, NSA2, NUBP1, NUCB2, NUDCD1, NUDT1, NUDT16, NUFIP1, NUGGC, NUS1, NVL, NYAP2, OGFOD3, OLA1, OLFM1, OPA1, ORAI1, OSBPL1A, OSBPL5, OSBPL6, OSGIN1, OTUD4, OXER1, P2RY14, P2RY8, P3H1, PAICS, PAIP1, PAK1IP1, PALLD, PAM, PANX1, PARM1, PARP15, PARP3, PDE4A, PDE4B, PDIA4, PDRG1, PDSS2, PDXK, PEA15, PEBP1, PEDS1, PEPD, PFKP, PGGHG, PHKA2, PHYHD1, PID1, PIEZO1, PIK3CB, PIM3, PITPNC1, PITRM1, PLA2G7, PLAU, PLD2, PLD4, PLEKHG2, PLEKHO1, PLOD2, PLVAP, PLXDC2, POFUT1, POLA1, POLR1C, POLRMT, POM121C, POU2F2, PPA1, PPARGC1B, PPIB, PPP5C, PRDX1, PRDX4, PRICKLE3, PRKAB2, PRKAR1B, PRKCI, PRKCSH, PRKX, PRNP, PRR15, PRR5L, PRSS12, PSMB10, PSMB9, PSMD14, PSME2, PTCH1, PTGIR, PTPRK, PTS, PUDP, PUM3, QTRT2, R3HDM1, RAB11FIP1, RAB20, RAB7B, RALGAPB, RALGDS, RANBP1, RAP1B, RAP1GAP, RAP2A, RARS1, RASGEF1B, RASSF10, RASSF4, RASSF8, RBM19, RBM41, RBPMS, RBSN, RCBTB1, RDH13, RETSAT, RFT1, RGS1, RGS3, RHBDD2, RHOBTB2, RHOF, RHOQ, RIN2, RIOK1, RIPOR1, RMDN3, RNASE1, RNASE4, RNASEL, RNF139, RNF14, RNF166, RNPEP, RPL10, RPL12, RPL22, RPL36AL, RPLP0, RPP30, RPS2, RPS24, RPS27A, RPS6KA2, RPSA, RPTOR, RRAGD, RSL1D1, RUSC1, RWDD1, S100A10, S100A11, S100A4, S100A6, S1PR5, SAAL1, SACS, SAE1, SASH3, SAXO6, SCAP, SCARB1, SCCPDH, SCFD2, SCIMP, SCML1, SCP2, SCPEP1, SDC3, SDF2L1, SEC61G, SECTM1, SELENOH, SELENON, SELENOP, SEMA7A, SERPINB10, SESTD1, SGMS2, SGTB, SH2D1B, SH2D3C, SH3BP1, SH3GLB2, SH3PXD2B, SH3TC1, SHTN1, SIAH2, SIGLEC1, SIGMAR1, SKOR1, SLAMF8, SLC11A2, SLC12A7, SLC16A1, SLC20A1, SLC22A5, SLC23A2, SLC25A25, SLC25A5, SLC26A11, SLC26A3, SLC2A13, SLC2A3, SLC2A6, SLC34A1, SLC35A4, SLC35D4, SLC38A9, SLC39A10, SLC39A11, SLC44A1, SLC46A2, SLC4A7, SLC7A1, SLC7A5, SLC8A1, SLC9A7, SMAD5, SMARCA2, SMC6, SMIM10L1, SMS, SMURF1, SNAP91, SND1, SNX9, SOX15, SPARC, SPARCL1, SPATA6L, SPG21, SPNS3, SPP1, SPRYD4, SPTLC3, SPX, SRPRB, SSR4, SSRP1, ST3GAL2, ST3GAL4, STARD7, STAT1, STBD1, STING1, STK3, STK38L, STK40, STOM, STX5, SUCLG2, SULF2, SULT1C4, SUSD1, SYNE2, SYNE3, SYNJ2BP, TAF4B, TAL1, TANC1, TARBP2, TAS1R1, TBC1D16, TBCB, TBL3, TCF4, TCF7L1, TCFL5, TCN2, TCOF1, TENT5B, TFEB, TFEC, TFRC, THBS1, TIAM1, TICAM1, TICAM2, TIE1, TIGAR, TIMM44, TIMP1, TIMP2, TLNRD1, TMCC1, TMEM102, TMEM150B, TMEM156, TMEM182, TMEM214, TMEM219, TMEM26, TMEM267, TMEM268, TMEM40, TMEM71, TMIGD3, TNFAIP6, TNFRSF10B, TNFSF12, TNFSF13, TNFSF13B, TNFSF14, TNFSF15, TNFSF9, TNIK, TOB1, TOMM20, TOPBP1, TOR2A, TOR4A, TPM4, TPPP3, TPST1, TRAF3, TRAK1, TREM1, TREX1, TRIB3, TRIM38, TRIO, TRMT1, TRMT2A, TRPS1, TSLIG3B, TSPAN4, TTC14, TTC19, TTC28, TTC32, TTC34, TTC38, TTL, TTYH2, TUFM, TULP4, TWF1, TXNDC16, UAP1L1, UBAC2, UBASH3B, UBD, UBR1, UCK2, UNC93A, UNKL, UPB1, UQCC5, URB2, USP30, UTP14A, VARS1, VASH1, VCAN, VDR, VPS13C, VRK2, VSIG4, WARS1, WARS2, WDR18, WDR3, WDR46, WHRN, WWC2, XAF1, XYLT1, YWHAH, YWHAQ, ZDHHC21, ZEB2, ZFHX3, ZFYVE9, ZMAT3, ZMAT5, ZNF358, ZNF385A, ZNF579, ZNRF1, ZSCAN32, ZSWIM4
